Paper: PMC6921573
Source: Rummagene, which extracts columns of genes from supplementary tables. Genes are given as human symbols even where the study used another organism, and not in the table's order.

Column: 13287_2019_1504_MOESM1_ESM.docx-0-Gene_Name
Caption: Human fetal dermal (FDer) (derived from EGA (estimated gestational age) **1**  Additional file 1: Figure S1. Foreskin-derived epidermal cells at passage 3 are able to form holoclones. Figure S2. Flowchart of the suspension assay. Figure S3. More hair follicles are found in reconstituted skin formed from the transplantation of dermal-epidermal cell aggregates. Figure S4. The efficiency of hair regeneration by adult scalp-derived dermal cells combined with foreskin-derived epidermal cells is low. Figure S5. Dermal cells alone formed spheres in suspension cultures. Table S1. Oligo sequences for RT-qPCR analysis
Genes (7): SHH, GLI1, CD34, SOX2, BMP4, JAG2, KRT15
